Source: Rummagene, which extracts columns of genes from supplementary tables. Genes are given as human symbols even where the study used another organism, and not in the table's order.

Genes (49): PODXL, SCG2, SERINC2, EFHD1, HK2, B3GNT5, DUSP7, ECM1, ERMP1, CD99L2, SERPINB8, SPRR1B, GBP6, BAMBI, CFL2, BNC1, CLCA2, DUOX1, CDCP1, AQP3, DUOXA1, FYN, FGFR3, PROS1, DSG3, RAET1G, LAD1, ST3GAL4, ZC3H12A, MPP7, MAOA, SSH3, DENND2C, SERPINB13, TGM1, RBM24, DHCR24, CAVIN3, CPNE8, HABP4, TOX, SERPINB5, DSC2, STMN3, RBMXL1, DSC3, TNFRSF19, ABLIM1, SLC10A6
Column: Table_6.xlsx-Zhang_HPV-KRT_p63_Signature-Unnamed_0
Caption: Click here for additional data file

Genes (36): UCP2, CAVIN3, UBE2H, PERP, FYN, KRT16, FNBP1, SERPINB5, NCBP2, GJA1, KRT4, PTK7, MAOA, CLCA2, BICD2, JUP, HK2, PLAAT4, SLC7A8, FGFR3, TUFT1, SLC2A1, ARHGDIB, MAPK6, COL7A1, PALLD, COL4A5, CTSH, PROS1, KRT6A, ATP1B3, ADORA2B, PRKX, NDRG1, SERPINB13, S100A4
Column: Table_6.xlsx-Keck_HPV-KRT_p63_Signature-Unnamed_0
Caption: Click here for additional data file

Genes (288): MALL, IRF2BP2, ZC3H4, PTPN14, CDH3, SLC7A5, KLF5, SBNO2, CLOCK, SLC38A2, GSK3B, SSH3, MED27, RIN2, LMNA, LAMC2, PROC, MFSD2A, FHL2, CARD10, SERPINB2, RGS12, NDFIP2, SLC37A2, IER5L, AHDC1, DDX59, MRGPRF, IRF2BPL, PKD1L1, ZDHHC7, CD93, SDC4, TRIM29, MAEA, NHSL3, CSNK1E, TGM6, KLRK1, BCL9L, CDK6, PKP1, PCDH7, LFNG, VXN, ITPK1, TEAD3, HDAC7, SPRED2, RND3, IFFO2, OLFML2A, SLC35F3, ADTRP, KIRREL1, ERG, PDLIM5, ANXA11, DSTN, CLIP4, BAIAP2, SNX33, AOPEP, S100A2, NHERF1, AJUBA, PLCD3, WDR91, S100A10, BDH1, MIDN, XDH, CAPN1, MTURN, SLC20A2, LIMK2, STMN1, PITX1, PLEKHA7, USP40, POLR3GL, SLC7A1, TRIM16, FAT1, ANKRD33B, FGFBP1, SH3TC2, LAMA5, USP31, ANP32B, MEAK7, FAM110A, TNRC18, LRRC8D, TACSTD2, GABRE, CAB39, ZC3H12A, CFAP57, CELSR1, APCDD1L, EXT1, JUP, RHOD, CRYL1, EIF3L, DUSP10, AK2, NMNAT2, PHLDA1, WNT10A, N4BP1, KLF6, STK24, PLD1, DYNC2I2, FYB1, KRT14, GNG12, MACF1, CD9, GPR156, IGF2BP3, FLNA, SDC1, UPP1, FSCN1, EFEMP1, CSTB, PPL, CNOT12, PXN, ETS2, ZBTB7B, SEMA3F, MIDEAS, ADM, MYO16, HIVEP3, ARID1A, TM4SF1, ITGA3, NRP2, TOM1L2, ALCAM, MPRIP, FEM1B, CELSR2, MYOF, SPRYD3, MMP14, OTULIN, ADORA2B, TNS3, RETREG1, RAI1, PTHLH, SIRPB2, AMOTL2, ARHGAP23, ITGA6, MYO18A, CLDN1, PIP5K1A, SLC12A8, CLCA2, SSH1, COL27A1, GRHL2, KRT80, MAD1L1, HM13, VMP1, SPTBN1, CXXC5, EHD2, SERPINB5, RAP2B, ARRDC1, ENAH, PKM, IL4R, BRD2, SPIDR, EHF, FST, RARG, NECTIN1, PLB1, DYRK1A, C1orf116, DAB2IP, ACTN1, ID3, MYLK, GALNT2, SYBU, SAP30BP, MED15, HDGF, ADAP1, MET, SSC4D, UBC, FNDC3B, ZDHHC1, KRT5, RAD51B, ZBTB7A, RAC1, ENO1, ALDH3B1, F3, DNAJB12, VAV2, SLC10A6, S100A11, DST, PLEKHG5, PTPRU, TINAGL1, FOSL2, PAK2, BICD2, GALNT5, TXN2, WNT7A, TH, THEM6, BCL3, OSR2, NRG1, ZMIZ1, RFX2, TENT4A, ANXA3, TRIO, HSPB1, EGFR, NOTCH1, PDZD2, PTGS1, B4GALT1, TP63, TPPP, SERINC2, PROSER2, DIP2B, ELF3, CDC25B, LRRC8A, RXRA, NIBAN2, ELF4, GNG7, TPM4, ARPC2, TENM2, JUNB, ST6GALNAC2, SIPA1L3, BCL2L1, FBLIM1, UQCC1, PTPA, SLAIN2, MELTF, MYH9, TNFRSF1A, JPH2, BCAR1, NIPBL, MMP28, PSMG3, DLGAP1, MAFK, FOLR3, VAC14, TBC1D2, TPRG1, IL20RB, MICALL2, ARNT2, SIAH2, NFE2L1, CAPN2, DOK7, TNS4
Column: Table_3.xlsx-SCC104_ROSE_SE_output-OVERLAP_GENES
Caption: Click here for additional data file

Genes (434): CSNK1E, ADAP1, SFN, RFX2, DUSP14, NUDT18, ALCAM, ELFN1, LAMA5, TRAF7, PSMG1, DAB2IP, PLAAT2, SLC22A11, BCAR1, FAM110A, KLRF2, FAM50B, PPL, CXXC5, CBLN1, SLURP1, PHLDB2, PAK2, APCDD1L, PTGS1, FAT2, IRF2BPL, WDR38, ZFP36, B4GALT1, ACTN1, INF2, MICALL2, SLC7A1, KRT78, PKP1, ARHGAP23, ETS2, BAIAP2, CELSR1, NDST1, PTPRU, MYH9, LRRC8D, ELF3, TM4SF1, MICAL2, DYRK1A, ATP6V1G3, CSTB, CDC42BPG, CD93, N4BP1, FGFBP1, BCL2L1, HSPB1, CYP26B1, ZP3, ATP11B, TNFRSF6B, NT5C, ID1, ITGA6, ZNF362, C1orf116, CAPN2, TRIM16, ENO1, ST6GALNAC2, PTTG2, KLRK1, MIDN, SDC4, ABHD17C, ARPC2, DNAH5, PROSER2, KRT15, ENAH, TXNIP, MED15, MACF1, EBNA1BP2, SLC2A1, TNRC18, SLC47A2, CAB39, TNFRSF1A, TPPP, RNF19B, TMEM259, SAP30BP, IPPK, TBC1D2, CDK6, AZIN1, NDFIP2, NAGLU, SLC48A1, SPRED2, RGPD6, GALNT5, ETAA1, MET, TRIO, SIAH2, ANXA3, ASB7, USP40, TOM1L2, ACTL7B, CXCL2, LYST, STAT4, ARTN, PLD1, RUNX1, TEAD3, CFAP251, FOLR3, IL4R, DSTN, LHX6, SERPINB2, CAV2, GADD45B, TPPP3, IRF2BP2, DLG1, SYBU, PEDS1, MCRIP1, MEAK7, KLHL31, PTHLH, SEMA3F, SLC10A6, HEG1, CYRIB, EPPK1, NHSL3, DIP2B, GALNT2, PLEKHG5, RND3, WNT10A, COA6, PITPNM2, MYOF, TMEM230, NCOR2, S100A2, CLDN1, PTPN14, RGS12, TNFRSF12A, TMEM184A, WWC1, CDC42EP4, OR9Q1, AMOTL2, LIMK2, MTSS2, MIDEAS, FSCN1, KLF7, C9orf50, ANKRD33B, STK24, MYO16, UBC, DDX59, MED27, UGT1A6, CLOCK, RHOF, FOSL2, ANXA11, KLHDC4, RAP2B, ID3, MTURN, ERG, NIBAN2, EHF, EPHA2, ADTRP, PTPA, BICD2, EPB41L1, NIPBL, SPARC, SPRYD3, CYREN, LRRC8A, MROH6, FHL2, PDLIM5, SLC37A2, DDAH1, EFEMP1, SLAIN2, LY6D, WNT4, VAV2, TINAGL1, PLEKHH3, ALDH3B1, HAUS7, ZC3H4, SERPINB5, ELF4, TENT4A, MYLK, PYGB, NRP2, HDGF, PHLDA1, JAG1, SMIM19, GSK3B, JPH2, MAFK, NOP53, ZMIZ1, ALDH1L1, BCL3, MAP3K1, CDKN2B, MELTF, FAT1, KRT5, PKM, ZNF185, CNOT12, IGFBP3, OSR2, F3, DOK7, LAD1, KLF5, ACTB, MMP14, CUX1, FST, CARD10, NOTCH1, GABRE, GRHL2, DUSP7, SACK1C, IFFO2, DLX2, IGF2BP3, DPF1, PLEKHA7, IL20RB, SLC38A2, KIRREL1, KITLG, BCL9L, CAPN1, KLF6, SNX5, SACK1G, IYD, NFE2L1, PXN, BRD2, LFNG, EDN2, JUP, DYNC2I2, ACTG1, RAI1, GPR132, TPM4, MYO1B, S100A10, RXRA, HS6ST1, CDC25B, AHNAK, ANP32B, PTPN1, ZFP36L1, ZBTB7B, SLC7A5, PITX1, SREBF1, MNT, MEF2A, IL24, UVSSA, UTP25, UQCRHL, USP31, FOXA2, PLCD3, CELSR2, PPP1R18, LAMC2, CD9, PDLIM1, KRT81, MPEG1, CDH3, SERINC2, DNAJB12, CAV1, TET3, TACSTD2, CLEC2B, UPP1, PHLDA3, CD248, STK17A, SLC4A3, MALL, TPRG1, GADD45A, ZC3H12A, PPP1R12B, GPR87, PLD6, RHOD, RARG, TMBIM1, FNDC3B, WNT7A, GRK2, SSH1, MMP28, ADORA2B, TXN2, MYO18A, DUSP10, OLFM1, SDC1, ORM1, TNS3, GPC1, PROC, S100A11, SLC39A4, ARID1A, CLIP4, KRR1, AMOTL1, HINT3, NRG1, PAQR7, CLCA2, PTMA, PLEC, SIRPB2, SLC44A3, GPR137, EXT1, SBNO2, FEM1B, TGM6, VXN, EGFR, ITGB1, RAC1, NAMPT, KRT14, AJUBA, ADM, MCTS2, IL7, ZFP36L2, IRS2, SYPL1, TFAP2A, PCDH7, SH3PXD2A, FAM20C, NHERF1, RETREG1, P2RY2, CIC, TH, FLNA, MPRIP, LMNA, SCHIP1, WASF2, SNX33, MICALL1, KRT80, TRIM29, DNAJB2, HDAC7, MRGPRF, ITGA3, FYB1, FXYD3, PIP5K1A, TNS4, RANBP3L, KRABD4, SPIDR, SMAD7, CFAP144, RABGGTA, ACKR3, PPP1R3E, XDH, NAA20, JUNB, PDGFA, ZDHHC7, BCAR3, SH3TC2, TRAPPC3, CRYL1, SPTBN1, ZBTB7A, NMNAT2, RASL11B, IER5L, NECTIN1, MEF2D, DST, BDH1, PPP1CB, ACTN4, MFSD2A, OTULIN, ERCC1, PCBP1
Column: Table_3.xlsx-SCC104_ROSE_SE_output-CLOSEST_GENE
Caption: Click here for additional data file

Genes (155): SLC9A8, SDC1, SOX4, MTSS1, ATP1B1, TM4SF1, EDAR, SLCO3A1, ZFHX3, VSNL1, TPRG1, SOX5, MACF1, PLD1, NFKBIA, HES1, ST3GAL3, SH3PXD2A, CASZ1, SH3RF2, ANXA2, ETV5, SKIDA1, SAT1, PPP4R1, ELK4, LMNA, ID3, LAMA5, CENPP, ZNF217, CLASP1, TBCD, ACAP2, KMT5A, LMO4, KLF5, IRF2BP2, ETV4, LPP, TLE3, IPPK, PEX14, TP73, ARFGEF1, PKP1, A4GALT, DUSP7, MERTK, SPMIP3, NRP2, TRMO, PITX1, NHERF1, PTPRF, TNRC18, IGF2BP3, SOX21, IRF2BPL, KDM6B, B4GALT1, ITPKB, KLF9, RAD51B, EFNA1, NECTIN1, KIAA1671, BCL6, ARID5B, CITED4, TUFT1, PRRC2B, KLF6, PLA2R1, PARD6B, PHLDA3, ID2, TNFSF10, FRMD6, SHB, ABCC5, NDST1, NCEH1, NCOR2, GPCPD1, NIBAN2, MTUS1, CD9, EEIG1, HSPG2, FANCC, TANGO6, BDH1, SIPA1L3, ELF3, TSPAN14, BAIAP2, GON4L, NR6A1, ARID1A, BCOR, NFIB, SPTLC2, GRK7, SPIDR, SERTAD2, FNDC3B, RXRA, SDK2, KCNH1, BICD2, TBL1XR1, GLTP, SLC20A2, MIDN, BCL11A, RNF43, SPSB1, THADA, HMGA2, EPHB3, MRPS28, ZNF395, ARHGEF28, S100A2, BTG1, GSN, CNIH3, ITGA2, CDH1, NTRK2, MAST4, XXYLT1, CSTB, CDKN1B, ZBTB38, S100A10, CACNA2D3, JUNB, AOPEP, KIRREL1, CTSB, SAP30BP, SERPINB11, NFE2L1, IRAK2, JUP, GDA, STON2, MELTF, TRIT1, ENC1, SMARCD2, LYPLAL1, NHSL3
Column: Table_3.xlsx-SCC152_ROSE_SE_output-OVERLAP_GENES
Caption: Click here for additional data file

Genes (250): MICALL1, CIC, KRT78, LAMA5, TM4SF1, SOX5, TRIM11, ANKRA2, NTRK2, SERTAD2, HHAT, SPIDR, FOSB, PLEKHG6, NFKBIA, S100A2, TEX44, ENC1, MACF1, EPB41L1, NUDT18, SHB, COX7A1, NHSL3, NDST1, AGTPBP1, ETV4, YWHAZ, SH3BGRL3, GDA, GRHL2, NCEH1, ARTN, MAST4, ATP1B1, KLF5, GPC1, BCL6, RASSF9, ITGA2, SPEN, CBX8, MELTF, PLPP1, BCOR, SIPA1L3, NT5C, CLSTN1, GHSR, NRP2, KRT80, GPCPD1, AP2S1, TNNT2, CASZ1, HAS3, ATP11B, IGSF9, EEIG1, SIPA1L2, ZFP36, SNX31, KLF6, ARID5B, ALDH8A1, TRMO, ZNF217, ARHGEF28, ABCC5, BMP8B, PARL, SCHIP1, TNFSF10, TRA2B, WDR26, XXYLT1, KMT5A, SDC1, CDH1, ZFHX3, GSN, PRRC2B, TBL1XR1, EFNA1, NCOR2, ANXA2, SLC24A5, PTPRF, PHLDA3, BDH1, MTUS1, SLC9A8, JUP, SH3RF2, SAP30BP, CYTH1, STPG1, ITPKB, AZIN1, RASA2, THADA, LRTM1, TECR, HSPB1, NFE2L2, JAG1, SAT1, ID3, WASF2, PKP1, PLAC8L1, IPPK, KCNH1, HES1, SLC27A3, BCL11A, LPP, CLXN, FOSL2, TMBIM1, ZNF750, TNFAIP2, CNIH3, ACAP2, KLF9, FGFR2, JUNB, S100A11, SOX2, SOX21, RNF43, S100A6, NFE2L1, LYPLAL1, HS3ST5, OSTF1, SLCO3A1, NR5A1, EGFL7, METTL27, SESN3, CITED4, ZNF395, LYST, IRF2BP2, DGUOK, LMO4, SPINT1, EPHB3, DUSP7, ETV5, TARBP1, IRF2BPL, ARID1A, SH3PXD2A, A4GALT, AHNAK, POU5F1B, APC, KLF13, ELF3, KIRREL1, CRYBB3, SKIDA1, PLD1, SGK1, HS6ST1, SERPINB11, PPP4R1, RAD51B, CALML3, IGF2BP3, SFN, EPPK1, NFIB, CTDSP1, IRAK2, GPR132, C9orf50, SPMIP3, PEX14, CSNK1D, TSPAN18, CTSB, TNRC18, TSHZ2, B4GALT1, EDAR, SMARCD2, PTMA, PARD6B, PITX1, NDRG1, KDM6B, PLXNB1, BTG1, ARFGEF1, PHLDB2, NECTIN1, CDKN1B, PLA2R1, TSPAN14, SMIM19, ID2, TMEM87B, MAGIX, XPR1, LAD1, ATP1B3, ST3GAL3, ELK4, S100A10, SPTLC2, DUSP10, NACA2, CIROZ, VSNL1, NIBAN2, CSTB, TANGO6, TPRG1, FST, CD9, TLE3, KCTD15, NHERF1, TP73, STON2, HSPG2, MIDN, MARCKS, ETS2, TRAF7, LHFPL7, MRPS28, GLTP, CEBPG, BAHCC1, UTP25, SDK2, LRRC74A, GPR87, MLLT3, RXRA, MTSS1, SPSB1, SOX4, LMNA, FRMD6, BICD2
Column: Table_3.xlsx-SCC152_ROSE_SE_output-CLOSEST_GENE
Caption: Click here for additional data file

Genes (14): SLC2A1, WNT7A, MDM2, E2F1, E2F7, WNT4, PTEN, GSK3B, ITGA2, CCNA2, MAOA, KRT16, ITGA6, PIK3CA
Column: Table_7.xlsx-Sheet1-Gene
Caption: Click here for additional data file

Genes (1028): AGPS, LPXN, NAMPT, YWHAB, SGSM3, SLC25A26, MGST2, COQ10A, ANTXR1, NDUFS6, WNT5A, ATP5MK, RPL14, HAX1, SF3A1, EIF3F, KPNA4, RMI1, IFIT2, PPL, RPLP2, CCDC186, RNF168, CHD2, OSTC, GADD45A, RSL24D1, DGCR2, ASH1L, TPD52, ZFYVE28, ZBTB49, ITGB3BP, KLF10, QSER1, CCS, RPL18A, TSTD1, TANC1, WDFY3, PAFAH1B1, ARHGAP32, C1orf122, IDI2, RPL17, ZDHHC20, ALG5, RPS4X, NOD1, CTSF, LPP, RPS9, MEF2A, MED13, DDX46, PIM2, TCF20, EBF3, MSI2, MTOR, ELF1, NFKBIZ, LSM7, COX7A2, TOPBP1, RPS15, ANAPC11, POLR1H, RPL19, CARMIL1, ACBD6, NOXO1, SF3B6, POLR2F, GLG1, GTF2A1, CHD6, BATF3, ARHGAP5, SLFN5, HLTF, ZDBF2, ALDH2, GIGYF2, KLF3, SLC29A2, CYB5A, GRAP, SVIL, ADAM11, INVS, MCM2, CRELD1, TMSB10, UGCG, FKBP11, IFIT3, MRPL20, RPS25, SMYD3, NCOA2, KLK10, CASC3, TES, C19orf38, PHLPP1, NEDD8, GGT1, PTMA, ZNF239, TRPS1, M6PR, IPO9, CRYZ, UHMK1, PEMT, NACC1, MRPS17, EVI5L, ANG, YPEL1, RPL4, TRERF1, RRAS, SYTL3, POLR3GL, CSRP1, CEP97, EIF4G3, ITPRID2, TNIP2, ZHX3, RPL35A, RPL36AL, RPL12, NPEPPS, SNRNP200, IGF1R, CMKLR2, KDM2A, KDM5A, ATMIN, RPL18, CDV3, DUSP5, PALS1, GMPS, CDC14B, RRP1, DOK7, TNFRSF25, CAMK1G, GAS2L2, PPIB, YME1L1, NR2C2AP, SERGEF, TIMM8A, RRM1, ANKFY1, RPL27A, DNASE2, TGFBR3, UBR5, EIF2AK3, RPL15, LONP2, BOK, RPS6, AKR1A1, RPUSD4, SP1, SNX30, PJA2, PPM1J, TBC1D9B, ARAP2, TARS3, TUSC1, CAPG, ATP5ME, OSBPL9, ZNF292, KNL1, UBTD2, ERBIN, MPP3, PSMD9, ATP7A, MFSD1, RPL30, EEIG1, ABLIM2, EEF1G, RPL37A, ATP2B1, UNC50, LGALS1, DHDH, ATG101, INTS6L, PREB, CYBA, RALGPS2, RPL5, TULP4, TBCEL, IDE, MMAB, HSP90B1, BLTP2, RPLP1, RBMX2, CLOCK, ZNF2, PRKCI, MED13L, NPR3, ZNHIT1, ANKRD13C, KIF5B, SNRNP70, DYNC2LI1, EIF5, FLNA, CDK18, KBTBD11, KDM3A, RPL22, LAPTM5, RPS3, ARSJ, NFATC3, ABL1, CALM3, CYB5B, ATP6V0D1, ZMYND8, POLQ, CPA4, NOTUM, ZNF827, IGF2BP2, MRPS5, ELMO1, RHOBTB2, TCP10L, PPP2R5C, EIF2AK2, ACTL6A, APOOL, PHC3, UBE2G2, MAGOH, CUEDC2, PGK1, TBL1XR1, YAP1, IFIT1, TMEM192, YY1, OLFM1, IBTK, PAWR, MCFD2, CDC42EP5, USP9X, HS2ST1, HM13, MMP25, TOR1AIP2, ZNF609, MYEF2, RBM6, ERLIN2, MCOLN2, CTDSP2, ANKRD50, OTUD7B, ESRP1, SOCS1, ZNF148, PDCL3, ACTN4, TMEM219, C1orf226, RBM5, RPL38, NUDT1, PLEKHF1, MYH10, WDR54, ATP5PO, PCSK5, ARFGEF1, VPS50, B3GALT6, LNPK, PLEKHG3, SNRPD2, ABAT, IFITM2, RPS27A, PPP2R3A, PI4K2B, SNX27, ARID3A, SCRN2, GPX1, CDSN, SF3B5, DGKD, RAB11FIP3, HAUS7, SNCG, STAT5A, WDR73, MRTFB, SACK1D, SLC25A33, AAAS, DCBLD1, MXRA5, TANC2, CCDC59, PACS1, HMSD, TTN, AP1B1, STAU1, TAB2, AHR, HECTD3, TIMM17B, ABCA2, RPS24, ATF7IP, MAGED2, NPAT, ISOC1, IL1R2, SLC16A7, GRTP1, FKBP15, KLHL31, TFPI, BRF2, SAMD9, DAG1, RPL36, ATXN7L2, STX17, RPS18, RPL8, SLC33A2, RPS3A, C9orf72, SLC28A3, RSRP1, RB1CC1, PLAG1, ZCCHC14, HNRNPK, RPL31, CDC42BPB, LASP1, ATG2B, CXCL2, SHCBP1, IL32, PAK2, RPS2, C19orf12, OAS3, ZP3, NACC2, DENND1B, IGF2BP3, DDX60, MCUR1, ZBTB4, BCL6, MUS81, ULK3, CAMSAP1, PUM2, ZFYVE26, PKN2, NRP1, UBE2S, HNRNPU, GRHPR, TMEM70, FRMD4A, LCOR, C17orf75, KIF13A, SAMD4B, RPL27, ASCC3, COX6B2, TRIM25, MRPS26, PKD1L2, BTN3A1, SERPINF2, RPL28, RPL41, TRIM59, TRAF4, FOXJ2, PLSCR4, ARID5A, DVL3, TJP1, EEF1AKMT1, PLEKHA7, GATAD2A, CD1D, RBM7, PPA2, FNIP1, SPTBN1, NOTCH2, ZMAT3, RPS7, SMC3, B4GALT4, CHKA, SOX6, HTT, ANAPC4, ARHGAP22, PYCARD, ZMYM1, QPCTL, NPM3, RPL24, SNRPB2, PI4KA, BNIP3, SEMA3C, ZNF696, HDHD2, C6orf132, HSP90AA1, MTDH, RPL6, RORA, ZFYVE16, ATP5MC1, TRIM27, WDR83, RPS11, CCDC120, PHLDA3, ATAD3B, MRPS21, MMP7, IMP3, CDIN1, CREBBP, RASA1, AKT1, KLHDC10, AK2, ESYT2, DGAT1, COX7C, TYRO3, ITPR3, IARS1, ZBTB26, ZNF593, SLC38A7, CRIP2, ICAM2, HSPG2, PIK3CA, RPL26, SAP130, RPL37, CBX1, XPO1, MAPK15, JMY, PHACTR2, MSH3, BCOR, LIPH, ABCC5, ZNFX1, USP40, NOCT, MAN2C1, RAD50, RPS15A, SIPA1L2, RPS29, CDC37L1, ATP13A2, RPA2, RPL10, GALNT7, SLC75A1, GALNT10, TRIM2, SYTL5, CAPRIN1, RASGRF1, COL5A2, MYLK, THOC1, WDR44, NCAPD2, KREMEN2, APBB3, MLLT6, SERPINF1, ALKBH2, RPS26, DNAJC13, ILK, RICTOR, KLK7, RPL23, HDIP1, FHAD1, RHOT2, TBC1D2, GPATCH8, DPP4, GOPC, SEC61A1, CPSF2, RSBN1L, BABAM2, ZFHX3, MALL, MTURN, TTF2, PRKDC, CBL, NETO2, RPS23, POLR1D, RAI1, PRSS16, CD164, ABCA12, NSMCE1, STXBP5, MBNL1, YEATS2, RBIS, SNU13, RBMS1, ISCU, PPP3CA, KRTCAP3, UBR7, CIP2A, CENPH, PRR3, SNRPB, PRKAR2A, RPL3L, TPT1, TOP1MT, MRPL53, HBP1, SH2B1, CHORDC1, PPIA, JOSD1, WDR26, RPS20, RSF1, RPL13, CLIC4, RELB, PLEKHM1, PTPDC1, HIF1A, SLC12A2, EEF1A1, UBXN7, AKAP10, SYNGR2, PDRG1, NUP42, NRP2, ADAM10, CDH18, ALDH1B1, GLI3, DDX51, SOS2, PFN2, ECHDC2, ATP5MC2, AARS1, RPL23A, ZNF213, EDEM2, TOE1, NCKAP1, NME3, SLC71A2, PACRGL, TUG1, BAZ2A, CD2BP2, CST3, PTTG1, RPL10A, MON2, IL33R, EMSY, KMT2C, RPS5, CRYL1, DYNLT3, CXXC1, BIN3, FBN2, MICALL1, LENG9, RPRD2, ELL2, ECT2, MAP3K2, DGUOK, DAAM1, EHF, COMMD5, LRPAP1, PLAT, EPB41L1, KLHL30, PPP2R5E, GBF1, TNKS2, PRMT1, RPL34, RPL35, CDK10, BACE1, RPL32, WNT7B, ZBTB44, RAB14, TJP2, MRPS25, RABGAP1, REL, EXPH5, DMAC1, FURIN, TARBP2, SH3D19, UBN1, ZNF605, C2CD2, ARHGAP24, DHPS, RPS8, ARFGEF2, POMGNT1, ADPGK, WNK1, ZNF581, BDNF, RPS27, CLYBL, CBLB, LYST, RHOD, LMLN, TLE4, RNF11, GTF2I, ZBTB48, ACBD5, SLC38A2, IFI27L2, MAD1L1, ZNF26, MANF, SPTAN1, CASK, UHRF1, JMJD4, FOXN3, ZBTB7B, BPGM, HERC2, TSC22D2, CCDC78, STAM, DYNC1H1, TIAM1, LIMK1, PLK2, FBL, PLPP5, CD109, INAVA, ANO9, IGF2R, TRAPPC2, GSPT1, RPL3, TMEM216, MYOF, EPHB4, ATP10D, KHSRP, EIF2S2, LARP1B, PLSCR1, INHBA, SERTAD4, PNPLA8, RNF40, CPOX, BRAF, SCRN1, DLG1, DNMT1, ZFR, BRD4, VIRMA, RFWD3, COXFA4, CTU1, FAM135A, CRAMP1, ZNF263, RPL29, PDK1, RASAL2, CHML, ARHGEF11, AOPEP, RPL39, RPL13A, NR3C1, HELZ, SF3B1, PRODH, PRDX5, PAK6, WDR13, ERCC6, IKBKB, TBCC, DIO2, CDADC1, MED12L, CREG1, CGB8, MAP4K3, COX6B1, NDUFS4, SEL1L, SPIN1, GAB1, FLG, PPIH, VGLL3, LNX2, TRAPPC6A, CARD6, SH3BP4, EP300, STRN, EXOSC4, RPLP0, FBXO11, CCDC88B, PBXIP1, MYDGF, KCNN4, HIGD2A, PCNX3, NGDN, ZCCHC3, COL9A2, MFHAS1, NSF, RASA4, CDC27, PPP1CB, TSTD2, SLC25A13, SP6, GET4, B3GNT9, FIBCD1, MCM4, ZNF217, MAMDC4, GRB7, SMC2, EIF3K, ATP6V0B, ILRUN, INCENP, PCBD1, DTD1, BKGD, GLT8D1, ACAD8, CEP350, LLGL1, AMFR, ZFYVE27, PCDH10, ALG6, CZIB, VPS28, H2AC20, HMGN4, RALB, METTL5, NAT9, INTS11, NDUFS5, EDIL3, NOS1AP, TNRC6B, AMACR, MMP28, DTX3L, ARFGAP1, ATG16L2, GNAQ, RAB26, BMP2K, CILK1, MBTPS2, NLRP3, KPNB1, PHF2, STIM1, SKIL, CHD9, LEPROT, FRMD6, MYH9, CEMIP2, RPS19, RHBDL1, SUMF2, NCBP1, POLE4, NIPBL, FAH, EIF4G2, LSM14B, PMVK, ADAMTS2, TSC1, PLEKHO2, MGLL, MRPL32, RPL11, ADAM9, RPS21, E2F6, ATF4, INTS15, PHLDB2, HCFC1, EEF1B2, ZFYVE1, BCAT1, STKLD1, SGF29, ZNF462, GNA11, RABAC1, PPFIA1, PAPOLA, RBL1, H3C11, HIVEP2, NXT1, ASAP1, SNAPC1, SUSD6, JAGN1, BCAT2, MAML1, DZIP1L, DDRGK1, GABRA3, BBX, IAH1, PCDH18, CD40, DHX8, MAPK1, TOMM7, TET1, OAS2, MCRS1, CD83, PSKH1, GPAT4, PARP9, DHX36, TMEM18, NACA, RABGGTB, POLR2L, BLVRA, SUCLA2, DNM1, NDUFV1, PEX26, RPS14, PRDX4, DHRS7, AKAP8L, SYT1, SERTAD1, H2AX, TNNT3, TARS1, SLC35F3, CPEB2, UBE4B, MME, COX6A1, TRIO, CYP1B1, PSMG3, OTUB2, NRIP1, CRPPA, ABL2, ARHGAP25, SULT1A1, NDUFC1, HRAS, FDXACB1, ERBB3, RACK1, DUSP4, SEC63, ZNF22, PTP4A3, CYGB, XRN1, ATP2C1, RAB3GAP2, ZNF875, CLSPN, NEK7, RELT, FAM120A, PITPNM3, NFAT5, RPS13, NEFM, ARHGEF1, PRKAA1, KPNA2, CHSY3, DAD1, SLC5A6, SLC12A7, CASKIN2, PIM1, TM4SF19, NDUFA1, PRICKLE1, AP4E1, MEX3C, PRKAG1, ARHGAP27, NCKAP5, FRK, STIL, PSMB4, TM2D3, COX6C, GAR1, PTPRK, MRPL23, STT3B, EXOC6B, ADAR, RBM38, RPL7A, GSTCD, MACROD1, CYP2E1, ZNF692, ZDHHC3, STAB1, PRR11, KCTD6, SELENOH, MTUS2, COMMD6, ZNF251, CYTH3, ADAMTS12, VCPIP1, UBR2, LMBRD2, PSG4, SLC30A4, STAC, MKLN1, ATP6V1C1, RPS10, CCL28, KLHDC4, BCS1L, SERF2, ST3GAL5, CARS1, XPO6, NOP53
Column: Table_5.xlsx-TCGA_104sh2-Unnamed_0
Caption: Click here for additional data file

Genes (496): ZBTB49, IGF2BP3, CD83, MYH9, RICTOR, USP9X, PACRGL, GRTP1, ELF1, ZNF462, NFAT5, FRK, CBLB, RPL37A, ATF7IP, ITGB3BP, RBM7, TJP2, WDFY3, SEC63, NSF, DNAJC13, PDCL3, MEF2A, SPTBN1, GADD45A, LYST, PAK2, IARS1, BBX, DPP4, PGK1, UBR5, RMI1, MMP28, EXPH5, DUSP5, NRP1, INHBA, CGB8, UGCG, GABRA3, KDM2A, KIF5B, CYB5B, POLR1D, PCDH18, GAB1, UBXN7, NUP42, ELL2, STT3B, RPL10A, DHRS7, MFSD1, LASP1, PDK1, TRIO, RPL41, IGF2BP2, RASAL2, DLG1, MYLK, NCOA2, LPXN, SP1, ZMYM1, IGF2R, PACS1, POMGNT1, MTUS2, KLF10, DAD1, KLHL31, CASK, CRYL1, SOX6, SLC12A7, ASAP1, ATP5PO, KREMEN2, RALGPS2, GNAQ, ZNF2, OTUD7B, PLEKHF1, BABAM2, TBCEL, ABCC5, ATG101, ADAMTS2, NCKAP5, IBTK, RPL11, SLC16A7, CARS1, ANKRD50, PPIA, SAMD9, HRAS, CAMSAP1, DDX60, VIRMA, PTTG1, RORA, RPL31, ERBB3, AMFR, CALM3, PCBD1, TBL1XR1, PTMA, ABAT, ZBTB48, MMAB, ZFHX3, ZDHHC20, ZDBF2, PEMT, STIL, TCF20, PAFAH1B1, PCSK5, AGPS, STXBP5, RPL3L, ESYT2, C2CD2, PKN2, MYDGF, MAD1L1, PLSCR1, HM13, MRTFB, SAP130, POLE4, NACC2, EIF2AK2, PEX26, BCL6, LMBRD2, PRICKLE1, SERPINF1, TJP1, TANC1, HLTF, ARHGAP5, ANAPC4, TNFRSF25, TIAM1, COX6C, ANKRD13C, SLC75A1, SNRPD2, MRPS25, E2F6, ATP6V1C1, TOMM7, RPL35A, ARID5A, PIM2, RPL5, OSBPL9, PJA2, CAPG, ARHGAP27, CARMIL1, TARS1, ERBIN, SERTAD4, IGF1R, RASGRF1, IKBKB, TRIM27, RNF11, MON2, NXT1, NDUFS4, GLT8D1, EXOSC4, RPL3, ASH1L, CD40, CTDSP2, CPEB2, CST3, FKBP15, SYTL3, CDV3, TNKS2, PPP2R5E, XPO6, SLC28A3, SLC25A13, CHML, POLQ, NSMCE1, ITPR3, IL1R2, KLHDC4, GGT1, DOK7, EEF1G, MPP3, HELZ, TAB2, ABL1, CHD6, EPB41L1, YPEL1, PAWR, CLYBL, REL, LENG9, PRDX5, CCL28, DENND1B, PAK6, NRIP1, TPT1, KBTBD11, STAB1, SVIL, ELMO1, NEFM, VPS50, SNX30, ATP2B1, NOCT, TNNT3, SMYD3, TSC22D2, RHOD, SGSM3, SEC61A1, ASCC3, ZHX3, TNIP2, TFPI, PCDH10, DIO2, RNF168, VGLL3, PMVK, PIM1, PLAT, ITPRID2, MMP7, PRR3, SLC12A2, FRMD4A, TPD52, NR3C1, RHOBTB2, MBNL1, ARHGAP25, RPLP1, CD1D, ZNF239, IDE, ZNF251, AP1B1, RPS21, NIPBL, NEK7, ARHGAP22, PPP1CB, PHC3, MSI2, PHLDB2, WDR26, GMPS, ZNF217, EIF5, RPS23, ACBD6, AOPEP, SLC25A33, BRD4, FRMD6, CYB5A, ZMYND8, COL5A2, CDC42EP5, ZP3, TANC2, GTF2A1, TRERF1, AK2, RPLP0, TBC1D2, TARBP2, TGFBR3, PRDX4, DUSP4, UBE2G2, GTF2I, ICAM2, ZBTB44, DAAM1, RPS19, APOOL, EHF, WDR44, EBF3, CCDC88B, SLC38A2, TMEM216, NAT9, RAB3GAP2, BIN3, RPS4X, ADPGK, YEATS2, CREG1, PHLPP1, ILRUN, RSF1, DGKD, PHLDA3, FAM135A, PLEKHA7, SNX27, ATP10D, SH3BP4, TULP4, BCOR, ATP2C1, PLEKHO2, ADAR, TRPS1, RPS24, BDNF, IPO9, RPS26, PUM2, CHD9, HIVEP2, PTPRK, NDUFS6, HTT, RPL35, TLE4, ARFGEF1, PPP2R3A, OLFM1, EDIL3, RPL29, FOXN3, NFATC3, PFN2, GOPC, ECHDC2, ACTN4, GALNT7, MYOF, MICALL1, GPX1, ZNF609, EPHB4, TMSB10, ARSJ, DHX8, WNT7B, ACBD5, ZNF827, SOCS1, NOD1, ZNFX1, OAS3, GAS2L2, TES, RAB14, BCAT1, CYP1B1, SLC35F3, NFKBIZ, RAI1, MGST2, TCP10L, PHACTR2, MTDH, MEX3C, EXOC6B, SYNGR2, NRP2, SNAPC1, PSMD9, MAPK1, PTP4A3, ALG6, ABLIM2, SERGEF, RAB11FIP3, RRM1, ALG5, ANTXR1, INCENP, CHD2, CLOCK, SP6, SYT1, RELT, AKR1A1, RPS20, AP4E1, MXRA5, SUSD6, CAPRIN1, TM4SF19, NOS1AP, SPIN1, TOP1MT, ZCCHC14, CRPPA, YAP1, NOP53, HIF1A, ATP5MC2, ANKFY1, ZNF696, EEIG1, KIF13A, NPR3, RPL30, HSPG2, ARHGAP24, MAP3K2, BMP2K, CSRP1, LCOR, IMP3, ESRP1, PPA2, KLF3, SNRPB, PPL, RB1CC1, SLC38A7, ABCA12, GLI3, DGUOK, MED13L, ST3GAL5, CDC42BPB, MAP4K3, RPS14, MKLN1, INAVA, MFHAS1, PLEKHG3, DHX36, MALL, PPIB, ARAP2, FIBCD1, SLC71A2, RPL10, SNCG, B4GALT4, MRPL23, LPP, NCKAP1, SEMA3C, TNRC6B, MACROD1, GET4, PLK2, UBE4B, SIPA1L2, CD109, TRAF4, CEMIP2, CAMK1G, STIM1, AHR, CMKLR2, USP40, LIMK1, PRODH, RBMS1, CDH18, TSC1, MME, OAS2, DCBLD1, PITPNM3, PPP3CA, FLNA, KLHL30, LRPAP1, ZMAT3, HAUS7, RBM38, BPGM, ALDH1B1
Column: Table_5.xlsx-TCGA_104sh2_direct-Unnamed_0
Caption: Click here for additional data file

Genes (532): STAC, PIK3CA, RPS3, RBMX2, MLLT6, FBN2, DTX3L, RPL12, PSMG3, SERTAD1, ZFYVE26, GPAT4, CENPH, TIMM17B, RPS27, SNU13, PREB, DVL3, DNASE2, KPNB1, MGLL, RASA1, PRR11, HNRNPU, TET1, CDC37L1, CASC3, PI4K2B, NUDT1, WDR73, LSM14B, ZDHHC3, STRN, CCS, HMSD, UBE2S, VPS28, CRELD1, MBTPS2, CARD6, WDR54, GSPT1, B3GNT9, COX7A2, CD2BP2, ANG, DNM1, ZNF292, ZBTB7B, PLEKHM1, PTPDC1, ATP6V0B, ZNF26, RPS25, KHSRP, C6orf132, COMMD5, TOR1AIP2, APBB3, MAGED2, RPL22, EIF4G2, RPLP2, CLSPN, COX7C, RPS9, TSTD1, AMACR, SMC2, RPL24, NDUFV1, PRKDC, AKAP8L, RBM6, ZBTB4, SOS2, MRPS17, ZBTB26, ARHGEF1, MRPL32, BLVRA, METTL5, BOK, RABGAP1, MRPL20, SGF29, ATP5MC1, EEF1A1, ZCCHC3, RABGGTB, MRPS26, UBTD2, CREBBP, RPL28, LNX2, PRMT1, SNRNP200, SLFN5, CILK1, NCAPD2, SLC29A2, NME3, IL32, RPL18A, HCFC1, CXXC1, B3GALT6, HECTD3, AKT1, STAT5A, PI4KA, SEL1L, SLC25A26, ATP5ME, ZFYVE27, KLK10, CUEDC2, INTS15, MED13, IFIT2, RPS27A, SCRN2, BRF2, LMLN, PKD1L2, ZFYVE16, STKLD1, ATXN7L2, IL33R, COXFA4, ZNF875, RPL34, COL9A2, LGALS1, MED12L, RPL27A, SKIL, AARS1, RPS15A, PPP2R5C, HERC2, RALB, IDI2, CDK10, TTF2, KDM5A, DNMT1, KPNA2, WNT5A, PALS1, HAX1, TMEM18, RPS7, CBL, ERLIN2, MRPS5, HBP1, H2AX, PPFIA1, LSM7, TYRO3, FBL, ACAD8, RPS18, GRAP, HIGD2A, SULT1A1, TRIM2, RPS15, EEF1B2, NOTUM, NLRP3, CYTH3, WNK1, CZIB, C19orf12, SERF2, ALKBH2, RHBDL1, CCDC59, DHPS, KCNN4, NDUFA1, RAB26, UBN1, SF3B6, NOTCH2, IAH1, RPS29, SNRNP70, BAZ2A, CDK18, GRHPR, NR2C2AP, RPL17, RPS13, TMEM219, CRAMP1, TOPBP1, SHCBP1, RPS8, LONP2, OTUB2, BNIP3, MCFD2, DDRGK1, MUS81, PBXIP1, RPL39, PSMB4, PAPOLA, COX6B2, PPM1J, POLR2F, FAH, GNA11, NCBP1, PSKH1, PPIH, RPL38, KLK7, LAPTM5, ARHGAP32, RPL36AL, ZNF581, ATG2B, POLR2L, ZFYVE28, BATF3, TOE1, ATP5MK, BCS1L, RASA4, EP300, RNF40, C9orf72, XRN1, SACK1D, GIGYF2, NACC1, ARFGEF2, RPRD2, BACE1, RPA2, FBXO11, MAGOH, TRIM59, MTOR, ACTL6A, EMSY, TUSC1, CXCL2, LNPK, ADAMTS12, RPS5, TBCC, CDADC1, EEF1AKMT1, MAPK15, ZNF593, RPL26, ATMIN, ZFYVE1, PYCARD, CYBA, RPL32, PSG4, TMEM70, STX17, PLPP5, SNRPB2, CPA4, RAD50, SF3B5, SERPINF2, MCOLN2, KLHDC10, JMJD4, H2AC20, ZFR, IFI27L2, RACK1, UHMK1, RRP1, DYNLT3, ATP13A2, PRKAR2A, RABAC1, PHF2, FOXJ2, CPOX, EIF2AK3, ZNF213, RPL13A, TTN, OSTC, NPAT, RSBN1L, GATAD2A, FHAD1, SUCLA2, KMT2C, FKBP11, PRKAA1, CEP97, BCAT2, ATG16L2, CDSN, RPL23A, DDX46, CASKIN2, ANAPC11, ATF4, ATP6V0D1, SMC3, GPATCH8, RPL14, LIPH, ALDH2, ATAD3B, RSL24D1, ZNF605, TUG1, ZNF148, STAU1, INTS6L, TRIM25, RPS10, ZNF263, RSRP1, MANF, THOC1, ZNF22, HDIP1, MCUR1, DYNC2LI1, QSER1, MAML1, SF3A1, NAMPT, PARP9, LLGL1, HNRNPK, MRPL53, NGDN, FAM120A, RPL4, CCDC186, MMP25, HSP90AA1, ABCA2, FURIN, KNL1, RRAS, RPL18, KCTD6, HSP90B1, YY1, PDRG1, LARP1B, TRAPPC2, SCRN1, CBX1, HDHD2, NPEPPS, EIF4G3, GAR1, CYP2E1, CRIP2, WDR83, M6PR, BTN3A1, EIF3K, PNPLA8, CDC27, KRTCAP3, C1orf226, TRAPPC6A, KDM3A, ISCU, MSH3, EIF2S2, INVS, HS2ST1, BLTP2, EIF3F, ATP7A, ARID3A, SUMF2, RPL37, NPM3, RFWD3, ECT2, PLSCR4, MYH10, POLR1H, AAAS, FLG, RBL1, UBR7, MRPS21, SH2B1, PRKCI, YWHAB, RPL19, RBIS, RPS2, TARS3, PLAG1, VCPIP1, DTD1, CLIC4, SLC5A6, LEPROT, NDUFS5, AKAP10, COQ10A, PRKAG1, TMEM192, RPL7A, XPO1, TSTD2, STAM, MYEF2, CHORDC1, CRYZ, ANO9, BKGD, GSTCD, RPS6, YME1L1, UBR2, SLC30A4, CPSF2, UHRF1, HMGN4, CIP2A, GALNT10, DMAC1, ILK, SELENOH, RPS3A, NEDD8, JAGN1, CTSF, CTU1, CDIN1, PRSS16, WDR13, C1orf122, RPL15, ERCC6, GLG1, DHDH, PCNX3, ARHGEF11, IFITM2, RPL13, INTS11, CHKA, RPL23, MCRS1, MAMDC4, CDC14B, IFIT1, ZNHIT1, DYNC1H1, MCM2, KPNA4, GRB7, BRAF, ADAM10, CD164, RPUSD4, NOXO1, C19orf38, FNIP1, H3C11, RELB, ZNF692, MTURN, FDXACB1, SH3D19, CEP350, GBF1, SPTAN1, COX6B1, DZIP1L, SLC33A2, NACA, DGAT1, TM2D3, ARFGAP1, RPL8, QPCTL, RPS11, UNC50, ADAM9, JMY, ABL2, NDUFC1, COX6A1, C17orf75, DDX51, TIMM8A, POLR3GL, CCDC78, RBM5, EDEM2, SYTL5, CYGB, CCDC120, EVI5L, MCM4, RPL6, JOSD1, RPL27, IFIT3, RHOT2, DGCR2, COMMD6, MAN2C1, ISOC1, NETO2, SF3B1, ADAM11, ULK3, DAG1, TBC1D9B, RPL36, CHSY3, SAMD4B
Column: Table_5.xlsx-TCGA_104sh2_indirect-Unnamed_0
Caption: Click here for additional data file

Paper: PMC9192977 (part 2 of 3)
